Paper: PMC13722698
Source: Rummagene, which extracts columns of genes from supplementary tables. Genes are given as human symbols even where the study used another organism, and not in the table's order.

Column: 41467_2026_79013_MOESM1_ESM.pdf-42-Unnamed_0
Genes (8): C5 C7 C12orf57 C6 C4A C2 C3 C9
